Paper: PMC9883150
Gene lists read by software from the paper's tables and supplementary files (Rummagene). Names were converted to human gene symbols, whatever the organism studied; row order is not kept.

Column: 41375_2022_1743_MOESM9_ESM.xlsx-Cohort-Group_classified_by_C
Caption: the number of genetically defined entities in myeloid neoplasms and BCP-ALL has increased considerably [**1**]  Supplementary Tables
Genes (5): MLLT10 MYB NUP98 TAL1 TLX1

Column: 41375_2022_1743_MOESM9_ESM.xlsx-Cohort-Group_classified_by_FM
Caption: the number of genetically defined entities in myeloid neoplasms and BCP-ALL has increased considerably [**1**]  Supplementary Tables
Genes (6): MLLT10 MYB NUP98 TAL1 TLX1 TLX3

Column: 41375_2022_1743_MOESM9_ESM.xlsx-Cohort-Group_classified_by_WGS
Caption: the number of genetically defined entities in myeloid neoplasms and BCP-ALL has increased considerably [**1**]  Supplementary Tables
Genes (7): BCL11B MLLT10 MYB NUP98 TAL1 TLX1 TLX3

Column: 41375_2022_1743_MOESM9_ESM.xlsx-Cohort-Group_classified_by_WTS
Caption: the number of genetically defined entities in myeloid neoplasms and BCP-ALL has increased considerably [**1**]  Supplementary Tables
Genes (7): BCL11B MLLT10 NUP98 PRB3 TAL1 TLX1 TLX3
